Paper: PMC8923814
Source: Rummagene, which extracts columns of genes from supplementary tables. Genes are given as human symbols even where the study used another organism, and not in the table's order.

Column: web_material_uhab075.docx-0-Samplea; web_material_uhab075.docx-1-Samplea; web_material_uhab075.docx-2-Samplea; uhab075.nxml--Unnamed_0
Caption: biological replicates. The RNA samples used to build the libraries were of high quality (**Table S1**)  Click here for additional data file
Genes (7): C2, SCN3A, RAC3, RAC2, RAC1, C3, SCN2A
